Paper: PMC7527539
Gene lists read by software from the paper's tables and supplementary files (Rummagene). Names were converted to human gene symbols, whatever the organism studied; row order is not kept.

Column: Data_Sheet_1.xlsx-Supplementary_table_3-Supplementary_table_3_List_of_17_marker_genes_previously_associated_with_individual_B_cell_subsets_in_peripheral_blood_mononuclear_cells
Caption: to sorting by The BD FACSAriaTM III sorter after incubation with antibody-conjugated surface antibodies (**Supplementary Table S1**)  Click here for additional data file
Genes (10): BCL6 CCR7 CD19 CD1C CD24 CD27 CD38 CD99 MS4A1 NR4A1

Column: Data_Sheet_1.xlsx-Supplementary_table_4-Supplementary_Table_4_Differentially_expressed_genes_614_between_healthy_controls_JIA_patients_without_uveitis_and_JIA_patients_with_uveitis; Data_Sheet_1.xlsx-Supplementary_table_6-Supplementary_Table_6_List_of_614_differentially_expressed_genes_LRT_P_0_05_and_the_three_overarching_clusters_from_Figure_1E
Caption: to sorting by The BD FACSAriaTM III sorter after incubation with antibody-conjugated surface antibodies (**Supplementary Table S1**)  Click here for additional data file
Genes (399): AAMP AARS1 ABCB10 ABCC6 ABLIM1 ACVR1 AHCY AHSA1 AKR7A3 AMPD2 ANAPC16 ANKIB1 ANKRA2 ANKRD13D ANKRD23 ANP32A AP1G1 AP1G2 AP5B1 AQR ARAP1 ARHGAP21 ARHGDIA ARL5A ASB1 ASPHD2 ASPRV1 ATF1 ATF3 ATF4 ATF7IP ATP10D ATP11B ATXN7 AXL B4GALT1 BBX BCL11B BCLAF1 BEGAIN BIRC2 BTG2 BTN2A2 CALD1 CAP1 CAPN10 CARD8 CARHSP1 CASP8AP2 CBR3 CCDC144A CCDC22 CCDC57 CCND3 CCNP CCR7 CCT8 CD180 CD74 CD84 CD8B CDC37 CDC40 CDK3 CEMIP2 CENPW CEPT1 CFAP57 CHD1 CHD7 CHMP4B CIART CLIC2 CLIC4 COL8A2 COL9A1 CPXM1 CRB3 CRMP1 CTAGE6 CTC1 CTNS CXCR5 CYBA CYP17A1 DDIT4 DDR2 DDX11 DGKZ DKKL1 DMTN DNAI7 DNAJC10 DOP1B DPEP2 DPP8 DTNB EBF1 EDEM2 EDEM3 EEF1A1 EEF1B2 EEF2 EFCAB8 EFNB1 EHMT1 EIF2A EIF3D EIF4G3 ELL EML4 EPHB1 FAM107B FAM120C FAM167B FAM209B FANCI FAT1 FAT2 FAT4 FCER2 FCGR3B FCRL3 FCRL5 FDPS FEZ1 FGD4 FTCD GABARAPL2 GANC GDI2 GEM GEN1 GLO1 GNA13 GNB5 GOSR1 GPR152 GPR18 GPR183 GPR25 GPRASP2 GTF3C2 GUCY1B1 H3C13 HAUS3 HBP1 HDAC1 HEATR1 HIPK1 HLA-DPA1 HLA-DPB1 HNRNPA1L3 HNRNPH1 HPS1 HSD17B4 IFNLR1 IGF2R IGLL5 IL13RA1 IL32 INTS8 IPCEF1 IQSEC1 IRAG2 ISG20 ITM2B ITSN2 KCNA3 KCNH3 KCTD11 KDM4D KDM7A KLB KLHL42 KLKB1 KMO KNTC1 KPNA4 L1TD1 LAIR2 LAPTM5 LGALSL LIMK2 LNPEP LRRC37A2 LRRC41 LRRK2 LYPLA2 MAK MAP3K1 MAP3K2 MAPK13 MAPK15 MAPRE1 MARCKSL1 MARF1 MAT2B MCFD2 MCM3AP MEF2A MFSD2A MGA MLLT1 MN1 MORN4 MPEG1 MRPL37 MRPS16 MS4A1 MTMR4 MTMR9 MVD MYB MYO1H MYO5B NCOA2 NFATC2IP NFKB2 NHLH1 NONO NPIPB5 NPIPB6 NRARP NUDCD3 NUP62 OR2A7 P4HA2 PALS2 PARVB PBRM1 PCDHGA12 PCDHGB2 PDE2A PDGFD PES1 PHB2 PHTF2 PI16 PIK3IP1 PIK3R4 PIKFYVE PIP5KL1 PLCG2 PLEK PLEKHG3 PLOD3 PLXNC1 POLDIP3 POU2AF1 PPIP5K2 PPL PRC1 PREB PRKCSH PRMT2 PROM2 PRPF4 PRSS12 PRSS23 PSMC4 PSMD4 PSORS1C2 PTPN12 PTPRC RAB30 RACK1 RAD21 RALB RALGAPB RALGPS2 RARRES2 RBM22 RBPJ RFX2 RHOA RHOB RHOD RHOQ RIMKLB RIPOR2 RMDN1 RNF141 RNF187 RNF19B RNF213 RNPC3 RPL10 RPL10A RPL13A RPL18 RPL24 RPL27 RPL28 RPL3 RPL38 RPL4 RPL5 RPL8 RPLP0 RPS11 RPS14 RPS17 RPS3 RPS9 RPSA S1PR2 SCN1B SDC3 SEC23A SECISBP2L SELENOW SELL SERPINC1 SESN1 SETSIP SGSM2 SH3BP2 SHANK2 SLC12A8 SLC24A4 SLC29A4 SLC35B1 SLC35G5 SLC39A2 SLC48A1 SLC4A7 SLC5A11 SLC5A3 SLC7A8 SMAP2 SNX18 SOAT1 SP1 SP140L SPATA6L SPIRE1 SPMIP8 SRCIN1 SREBF2 SRRT ST8SIA4 STAG3 SUCLG2 SVIL SWAP70 SYK SYNCRIP TAOK3 TAX1BP1 TBC1D9 TCF4 TDRD9 TENM4 TEX14 THOC6 TIGD3 TLNRD1 TLR7 TMBIM6 TMEM138 TMEM184A TMEM86A TNPO1 TNPO3 TOP2A TP53INP1 TPP1 TRABD TRAPPC2L TRPM1 TRPV6 TSPAN14 TSPAN3 TTN TUBB3 TUBGCP3 TUFM TXNIP UBB UBE2I UCHL1 USP28 WASHC4 WDR74 WEE2 ZBTB16 ZBTB18 ZBTB22 ZBTB4 ZC3H6 ZDHHC21 ZEB2 ZFHX2 ZMYND11 ZNF141 ZNF580 ZNF706 ZNF92

Column: Data_Sheet_1.xlsx-Supplementary_table_4-Unnamed_8; Data_Sheet_1.xlsx-Supplementary_table_6-Unnamed_1
Caption: to sorting by The BD FACSAriaTM III sorter after incubation with antibody-conjugated surface antibodies (**Supplementary Table S1**)  Click here for additional data file
Genes (403): AAMP AARS1 ABCB10 ABCC6 ABLIM1 ACVR1 AHCY AHSA1 AKR7A3 AMPD2 ANAPC16 ANKIB1 ANKRA2 ANKRD13D ANKRD23 ANP32A AP1G1 AP1G2 AP5B1 AQR ARAP1 ARHGAP21 ARHGDIA ARL5A ASB1 ASPHD2 ASPRV1 ATF1 ATF3 ATF4 ATF7IP ATP10D ATP11B ATXN7 AXL B4GALT1 BBX BCL11B BCLAF1 BEGAIN BIRC2 BTG2 BTN2A2 CALD1 CAP1 CAPN10 CARD8 CARHSP1 CASP8AP2 CBR3 CCDC144A CCDC22 CCDC57 CCND3 CCNP CCR7 CCT8 CD180 CD74 CD84 CD8B CDC37 CDC40 CDK3 CEMIP2 CENPW CEPT1 CFAP57 CHD1 CHD7 CHMP4B CHN2 CIART CLIC2 CLIC4 COL8A2 COL9A1 CPXM1 CRB3 CRMP1 CTAGE6 CTAGE8 CTC1 CTNS CXCR5 CYBA CYP17A1 DDIT4 DDR2 DDX11 DGKZ DKKL1 DMTN DNAI7 DNAJC10 DOP1B DPEP2 DPP8 DTNB EBF1 EDEM2 EDEM3 EEF1A1 EEF1B2 EEF2 EFCAB8 EFNB1 EHMT1 EIF2A EIF3D EIF4G3 ELL EML4 EPHB1 FAM107B FAM120C FAM167B FAM209B FANCI FAT1 FAT2 FAT4 FCER2 FCGR3B FCRL3 FCRL5 FDPS FEZ1 FGD4 FTCD GABARAPL2 GANC GDI2 GEM GEN1 GLO1 GNA13 GNB5 GOSR1 GPR152 GPR18 GPR183 GPR25 GPRASP2 GTF3C2 GUCY1B1 H3C13 HAUS3 HBP1 HDAC1 HEATR1 HIPK1 HLA-DPA1 HLA-DPB1 HNRNPA1L3 HNRNPH1 HPS1 HSD17B4 IFNLR1 IGF2R IGLL5 IL13RA1 IL32 INTS8 IPCEF1 IQSEC1 IRAG2 ISG20 ITM2B ITSN2 KCNA3 KCNH3 KCTD11 KDM4D KDM7A KLB KLHL42 KLKB1 KMO KNTC1 KPNA4 L1TD1 LAIR2 LAPTM5 LGALSL LIMK2 LNPEP LRRC37A2 LRRC41 LRRK2 LYPLA2 MAK MAP3K1 MAP3K2 MAPK13 MAPK15 MAPRE1 MARCKSL1 MARF1 MAT2B MCFD2 MCM3AP MEF2A MFSD2A MGA MLLT1 MN1 MORN4 MPEG1 MRPL37 MRPS16 MS4A1 MT-ATP8 MT-CO2 MTMR4 MTMR9 MVD MYB MYO1H MYO5B NCOA2 NFATC2IP NFKB2 NHLH1 NONO NPIPB5 NPIPB6 NRARP NUDCD3 NUP62 OR2A7 P4HA2 PARVB PBRM1 PCDHGA12 PCDHGB2 PDE2A PDGFD PDPK1 PES1 PHB2 PHTF2 PI16 PIK3IP1 PIK3R4 PIKFYVE PIP5KL1 PLCG2 PLEK PLEKHG3 PLOD3 PLXNC1 POLDIP3 POU2AF1 PPIP5K2 PPL PRC1 PREB PRKCSH PRMT2 PROM2 PRPF4 PRSS12 PRSS23 PSMC4 PSMD4 PSORS1C2 PTPN12 PTPRC RAB30 RACK1 RAD21 RALB RALGAPB RALGPS2 RARRES2 RBM22 RBPJ RFX2 RHOA RHOB RHOD RHOQ RIMKLB RIPOR2 RMDN1 RNF141 RNF187 RNF19B RNF213 RNPC3 RPL10 RPL10A RPL13A RPL18 RPL24 RPL27 RPL28 RPL3 RPL38 RPL4 RPL5 RPL8 RPLP0 RPS11 RPS14 RPS17 RPS3 RPS9 RPSA S1PR2 SCN1B SDC3 SEC23A SECISBP2L SELENOW SELL SERPINC1 SESN1 SETSIP SGSM2 SH3BP2 SHANK2 SLC12A8 SLC24A4 SLC29A4 SLC35B1 SLC35G5 SLC39A2 SLC48A1 SLC4A7 SLC5A11 SLC5A3 SLC7A8 SMAP2 SNX18 SOAT1 SP1 SP140L SPATA6L SPIRE1 SPMIP8 SRCIN1 SREBF2 SRRT ST8SIA4 STAG3 SUCLG2 SVIL SWAP70 SYK SYNCRIP TAOK3 TAX1BP1 TBC1D9 TCF4 TDRD9 TENM4 TEX14 THOC6 TIGD3 TLNRD1 TLR7 TMBIM6 TMEM138 TMEM184A TMEM86A TNPO1 TNPO3 TOP2A TP53INP1 TPP1 TRABD TRAPPC2L TRPM1 TRPV6 TSPAN14 TSPAN3 TTN TUBB3 TUBGCP3 TUFM TXNIP UBB UBE2I UCHL1 USP28 WASHC4 WDR74 WEE2 ZBTB16 ZBTB18 ZBTB22 ZBTB4 ZC3H6 ZDHHC21 ZEB2 ZFHX2 ZMYND11 ZNF141 ZNF580 ZNF706 ZNF92

Column: Data_Sheet_1.xlsx-Supplementary_table_4-Unnamed_12
Caption: to sorting by The BD FACSAriaTM III sorter after incubation with antibody-conjugated surface antibodies (**Supplementary Table S1**)  Click here for additional data file
Genes (405): AAMP AARS1 ABCB10 ABCC6 ABLIM1 ACVR1 AHCY AHSA1 AKR7A3 AMPD2 ANAPC16 ANKIB1 ANKRA2 ANKRD13D ANKRD23 ANP32A AP1G1 AP1G2 AP5B1 AQR ARAP1 ARHGAP21 ARHGDIA ARL5A ASB1 ASPHD2 ASPRV1 ATF1 ATF3 ATF4 ATF7IP ATP10D ATP11B ATXN7 AXL B4GALT1 BBX BCL11B BCLAF1 BEGAIN BIRC2 BTG2 BTN2A2 CALD1 CAP1 CAPN10 CARD8 CARHSP1 CASP8AP2 CBR3 CCDC144A CCDC22 CCDC57 CCND3 CCNP CCR7 CCT8 CD180 CD74 CD84 CD8B CDC37 CDC40 CDK3 CEMIP2 CENPW CEPT1 CFAP57 CHD1 CHD7 CHMP4B CHN2 CIART CLIC2 CLIC4 COL8A2 COL9A1 CPXM1 CRB3 CRMP1 CTAGE6 CTAGE8 CTC1 CTNS CXCR5 CYBA CYP17A1 DDIT4 DDR2 DDX11 DGKZ DKKL1 DMTN DNAI7 DNAJC10 DOP1B DPEP2 DPP8 DTNB EBF1 EDEM2 EDEM3 EEF1A1 EEF1B2 EEF2 EFCAB8 EFNB1 EHMT1 EIF2A EIF3D EIF4G3 ELL EML4 EPHB1 FAM107B FAM120C FAM167B FAM209B FANCI FAT1 FAT2 FAT4 FCER2 FCGR3B FCRL3 FCRL5 FDPS FEZ1 FGD4 FTCD GABARAPL2 GANC GDI2 GEM GEN1 GLO1 GNA13 GNB5 GOSR1 GPR152 GPR18 GPR183 GPR25 GPRASP2 GTF3C2 GUCY1B1 H3C13 HAUS3 HBP1 HDAC1 HEATR1 HIPK1 HLA-DPA1 HLA-DPB1 HNRNPA1L3 HNRNPH1 HPS1 HSD17B4 IFNLR1 IGF2R IGLL5 IL13RA1 IL32 INTS8 IPCEF1 IQSEC1 IRAG2 ISG20 ITM2B ITSN2 KCNA3 KCNH3 KCTD11 KDM4D KDM7A KLB KLHL42 KLKB1 KMO KNTC1 KPNA4 L1TD1 LAIR2 LAPTM5 LGALSL LIMK2 LNPEP LRFN1 LRRC37A2 LRRC41 LRRK2 LYPLA2 MAK MAP3K1 MAP3K2 MAPK13 MAPK15 MAPRE1 MARCKSL1 MARF1 MAT2B MCFD2 MCM3AP MEF2A MFSD2A MGA MLLT1 MN1 MORN4 MPEG1 MRPL37 MRPS16 MS4A1 MT-ATP8 MT-CO2 MTMR4 MTMR9 MVD MYB MYO1H MYO5B NCOA2 NFATC2IP NFKB2 NHLH1 NONO NPIPB5 NPIPB6 NRARP NUDCD3 NUP62 OR2A7 P4HA2 PARVB PBRM1 PCDHGA12 PCDHGB2 PDE2A PDGFD PDPK1 PES1 PHB2 PHTF2 PI16 PIK3IP1 PIK3R4 PIKFYVE PIP5KL1 PLCG2 PLEK PLEKHG3 PLOD3 PLXNC1 POLDIP3 POU2AF1 PPIP5K2 PPL PRC1 PREB PRKCSH PRMT2 PROM2 PRPF4 PRSS12 PRSS23 PSMC4 PSMD4 PSORS1C2 PTPN12 PTPRC RAB30 RACK1 RAD21 RALB RALGAPB RALGPS2 RARRES2 RBM22 RBPJ RFX2 RHOA RHOB RHOD RHOQ RIMKLB RIPOR2 RMDN1 RNF141 RNF187 RNF19B RNF213 RNPC3 RPL10 RPL10A RPL13A RPL18 RPL24 RPL27 RPL28 RPL3 RPL38 RPL4 RPL5 RPL8 RPLP0 RPS11 RPS14 RPS17 RPS3 RPS9 RPSA S1PR2 SCN1B SDC3 SEC23A SECISBP2L SELENOW SELL SERPINC1 SESN1 SETSIP SGSM2 SH3BP2 SHANK2 SHF SLC12A8 SLC24A4 SLC29A4 SLC35B1 SLC35G5 SLC39A2 SLC48A1 SLC4A7 SLC5A11 SLC5A3 SLC7A8 SMAP2 SNX18 SOAT1 SP1 SP140L SPATA6L SPIRE1 SPMIP8 SRCIN1 SREBF2 SRRT ST8SIA4 STAG3 SUCLG2 SVIL SWAP70 SYK SYNCRIP TAOK3 TAX1BP1 TBC1D9 TCF4 TDRD9 TENM4 TEX14 THOC6 TIGD3 TLNRD1 TLR7 TMBIM6 TMEM138 TMEM184A TMEM86A TNPO1 TNPO3 TOP2A TP53INP1 TPP1 TRABD TRAPPC2L TRPM1 TRPV6 TSPAN14 TSPAN3 TTN TUBB3 TUBGCP3 TUFM TXNIP UBB UBE2I UCHL1 USP28 WASHC4 WDR74 WEE2 ZBTB16 ZBTB18 ZBTB22 ZBTB4 ZC3H6 ZDHHC21 ZEB2 ZFHX2 ZMYND11 ZNF141 ZNF580 ZNF706 ZNF92

Column: Data_Sheet_1.xlsx-Supplementary_table_5-Supplementary_table_5_Differentially_expressed_genes_FDR_5_between_healthy_controls_JIA_patients_without_uveitis_and_JIA_patients_with_uveitis
Caption: to sorting by The BD FACSAriaTM III sorter after incubation with antibody-conjugated surface antibodies (**Supplementary Table S1**)  Click here for additional data file
Genes (6): CCND3 RHOQ RPL24 RPLP0 TP53INP1 TXNIP

Column: Data_Sheet_1.xlsx-Supplementary_table_7-Supplementary_Table_7_Differentially_expressed_genes_387_between_JIA_patients_without_uveitis_and_JIA_patients_with_uveitis
Caption: to sorting by The BD FACSAriaTM III sorter after incubation with antibody-conjugated surface antibodies (**Supplementary Table S1**)  Click here for additional data file
Genes (313): AARS1 ABCB10 ACACA ACP5 ADCK2 ADK AGPAT3 AHCYL1 AHSA1 ALAD AMPD2 AMT ANAPC16 ANKIB1 ANKRA2 ANKRD11 ANKRD13D AP1G2 AP5B1 AQR ASB1 ASPHD2 ATF1 ATF4 ATG16L2 BAX BBX BCLAF1P2 BIN2 BIRC2 BRD3 BTBD2 BTG2 BTK BTN2A2 CAMSAP1 CAP1 CAPN10 CAPN3 CARHSP1 CBX6 CCDC106 CCDC22 CCND3 CCR7 CCT2 CCT5 CCT8 CD200 CD84 CEMIP2 CEPT1 CHD1 CHERP CHMP4B CHST11 CIZ1 CLN8 CMIP CMTR1 CNNM4 CNPPD1 COL4A4 COL9A2 COLGALT1 CROCC CRTC2 CTC1 CTNS CXCR5 CXXC5 CYTH2 DDIT4 DDX11 DDX21 DDX27 DDX54 DGKG DNAH8 DNAI7 DPEP2 DTNB ECPAS EDEM2 EIF3F EIF4G3 ELL ELP5 EML4 ERLIN2 FAM107B FAM186A FAM50A FAM91A1 FAT1 FBXO7 FCER2 FCRL3 FDPS FH FLNB GABARAPL2 GALT GCH1 GEMIN5 GGCX GHDC GLIPR2 GNB1 GNB5 GPR18 GRIN2B GSTO1 GTF3C2 GZF1 HAUS3 HBP1 HECTD3 HFE HMG20B HNRNPA1L3 HNRNPH2 HSD17B4 IGF2R IL13RA1 IL24 INTS12 INTS8 ISG20 ITGB1 ITM2B JAK2 JAM3 KCTD11 KNTC1 KPNA1 KPNA4 L3HYPDH LAMA5 LAPTM5 LRRC37A2 LRRC41 LRRK2 LSG1 LYPLA2 MAEA MAK MAP3K1 MAPK15 MAPRE1 MARF1 MAT2B MBD4 MCFD2 MCM3AP MGAT5 MICB MLLT1 MOB3C MRPL37 MRPS16 MRPS25 MTMR4 MTMR9 MUC4 MYG1 MYO1H MZB1 NDUFB3 NFATC2IP NIPAL3 NLRP1 NONO NPIPB5 NSD2 NUDCD3 NUDT2 NUP153 NUP62 NUP98 OSBPL7 P3H1 PACS1 PAFAH1B1 PALS2 PARVB PCNX4 PDCD7 PDPK1 PEBP1 PES1 PHKA2 PHTF2 PIK3R4 PIKFYVE PLEK PLOD3 PLXNC1 PNISR POLR2A POU2AF1 PPL PPP1R12A PPP3CC PRC1 PREB PRICKLE1 PRMT2 PRPF4 PSMB8 PSMC4 PSMD4 PSMG2 PTEN PTPN12 PTRH2 PUM2 QRICH1 RAB10 RAD17 RALB RALGPS1 RBM22 RFWD3 RHOA RHOB RIMOC1 RMP64 RNF122 RNF213 RNPC3 RPIA RPL24 RPS28 SCRN1 SEC23IP SECISBP2L SELL SERPINC1 SGSM2 SH3BP2 SLC23A2 SLC2A11 SLC35B1 SLC35B2 SLC35F2 SLC48A1 SLC5A11 SLC7A7 SLC9A7 SMAP2 SMARCC2 SMIM12 SNX19 SNX27 SOAT1 SP1 SP140L SRPK2 SRRD SRRT STAG3 STAT3 STRAP SUCLG2 SYK TAOK3 TBC1D9B TESK1 TGIF2 TLR7 TMBIM6 TMEM138 TMEM9B TNFRSF13B TNPO1 TNPO3 TOP2A TP53INP1 TRABD TRAPPC2L TSLIG3A TSPAN14 TSPAN3 TTN TUBGCP3 TUT7 TXNIP U2AF1L4 UBE2I UBXN6 UGP2 UNC93B1 UQCRC2 UTP18 VAPB VHL VRK3 WDR74 YKT6 ZBTB22 ZBTB38 ZBTB4 ZC3H7A ZC3H7B ZHX2 ZMYND11 ZNF227 ZNF302 ZNF428 ZNF587 ZNF738 ZNHIT3

Column: Data_Sheet_1.xlsx-Supplementary_table_7-Unnamed_8; Data_Sheet_1.xlsx-Supplementary_table_7-Unnamed_12
Caption: to sorting by The BD FACSAriaTM III sorter after incubation with antibody-conjugated surface antibodies (**Supplementary Table S1**)  Click here for additional data file
Genes (312): AARS1 ABCB10 ACACA ACP5 ADCK2 ADK AGPAT3 AHCYL1 AHSA1 ALAD AMPD2 AMT ANAPC16 ANKIB1 ANKRA2 ANKRD11 ANKRD13D AP1G2 AP5B1 AQR ASB1 ASPHD2 ATF1 ATF4 ATG16L2 BAX BBX BIN2 BIRC2 BRD3 BTBD2 BTG2 BTK BTN2A2 CAMSAP1 CAP1 CAPN10 CAPN3 CARHSP1 CBX6 CCDC106 CCDC22 CCND3 CCR7 CCT2 CCT5 CCT8 CD200 CD84 CEMIP2 CEPT1 CHD1 CHERP CHMP4B CHST11 CIZ1 CLN8 CMIP CMTR1 CNNM4 CNPPD1 COL4A4 COL9A2 COLGALT1 CROCC CRTC2 CTC1 CTNS CXCR5 CXXC5 CYTH2 DDIT4 DDX11 DDX21 DDX27 DDX54 DGKG DNAH8 DNAI7 DPEP2 DTNB ECPAS EDEM2 EIF3F EIF4G3 ELL ELP5 EML4 ERLIN2 FAM107B FAM186A FAM50A FAM91A1 FAT1 FBXO7 FCER2 FCRL3 FDPS FH FLNB GABARAPL2 GALT GCH1 GEMIN5 GGCX GHDC GLIPR2 GNB1 GNB5 GPR18 GRIN2B GSTO1 GTF3C2 GZF1 HAUS3 HBP1 HECTD3 HFE HMG20B HNRNPA1L3 HNRNPH2 HSD17B4 IGF2R IL13RA1 IL24 INTS12 INTS8 ISG20 ITGB1 ITM2B JAK2 JAM3 KCTD11 KNTC1 KPNA1 KPNA4 L3HYPDH LAMA5 LAPTM5 LRRC37A2 LRRC41 LRRK2 LSG1 LYPLA2 MAEA MAK MAP3K1 MAPK15 MAPRE1 MARF1 MAT2B MBD4 MCFD2 MCM3AP MGAT5 MICB MLLT1 MOB3C MRPL37 MRPS16 MRPS25 MTMR4 MTMR9 MUC4 MYG1 MYO1H MZB1 NDUFB3 NFATC2IP NIPAL3 NLRP1 NONO NPIPB5 NSD2 NUDCD3 NUDT2 NUP153 NUP62 NUP98 OSBPL7 P3H1 PACS1 PAFAH1B1 PARVB PCNX4 PDCD7 PDPK1 PEBP1 PES1 PHKA2 PHTF2 PIK3R4 PIKFYVE PLEK PLOD3 PLXNC1 PNISR POLR2A POU2AF1 PPL PPP1R12A PPP3CC PRC1 PREB PRICKLE1 PRMT2 PRPF4 PSMB8 PSMC4 PSMD4 PSMG2 PTEN PTPN12 PTRH2 PUM2 QRICH1 RAB10 RAD17 RALB RALGPS1 RBM22 RFWD3 RHOA RHOB RIMOC1 RMP64 RNF122 RNF213 RNPC3 RPIA RPL24 RPS28 SCRN1 SEC23IP SECISBP2L SELL SERPINC1 SGSM2 SH3BP2 SLC23A2 SLC2A11 SLC35B1 SLC35B2 SLC35F2 SLC48A1 SLC5A11 SLC7A7 SLC9A7 SMAP2 SMARCC2 SMIM12 SNX19 SNX27 SOAT1 SP1 SP140L SRPK2 SRRD SRRT STAG3 STAT3 STRAP SUCLG2 SYK TAOK3 TBC1D9B TBCE TESK1 TGIF2 TLR7 TMBIM6 TMEM138 TMEM9B TNFRSF13B TNPO1 TNPO3 TOP2A TP53INP1 TRABD TRAPPC2L TSLIG3A TSPAN14 TSPAN3 TTN TUBGCP3 TUT7 TXNIP U2AF1L4 UBE2I UBXN6 UGP2 UNC93B1 UQCRC2 UTP18 VAPB VHL VRK3 WDR74 YKT6 ZBTB22 ZBTB38 ZBTB4 ZC3H7A ZC3H7B ZHX2 ZMYND11 ZNF227 ZNF302 ZNF428 ZNF587 ZNF738 ZNHIT3

Column: Data_Sheet_1.xlsx-Supplementary_table_8-Unnamed_8; Data_Sheet_1.xlsx-Supplementary_table_8-Unnamed_12
Caption: to sorting by The BD FACSAriaTM III sorter after incubation with antibody-conjugated surface antibodies (**Supplementary Table S1**)  Click here for additional data file
Genes (681): AARS1 ABCA10 ABCA2 ABCA6 ABCA9 ABCB10 ABL2 ABLIM1 ACAP3 ACP5 ACSF2 ACYP2 ADAM8 ADAR ADCK2 ADGRG1 ADIPOR2 ADK AGPAT5 AHCYL1 AHNAK AK7 AKR1B1 ALAD ALDH9A1 ALKBH5 ANAPC16 ANKIB1 ANKRA2 ANKRD13D ANKRD50 ANO9 ANP32B ANXA2 AOAH AP1G2 AP3S1 AP5B1 APBB2 APC APLP2 APTX AQR ARHGAP21 ARHGAP25 ARHGAP27 ARHGEF7 ARMH1 ASB1 ASB14 ASPHD2 ASPRV1 ASPSCR1 ATF1 ATF4 ATF6B ATG16L2 ATIC ATP1A1 ATP2B4 ATP5F1E ATP5PB B3GALNT1 B3GAT2 BACH2 BAIAP3 BBX BCL6 BCL7A BDP1 BHLHE40 BIRC2 BLK BLTP1 BMI1 BMPR2 BRD3 BRD4 BRME1 BRSK2 BTG1 BTN2A2 C11orf21 C1QTNF6 CACNA1C CALD1 CALHM2 CAMK2D CAMSAP1 CAMTA2 CAND1 CAPN2 CARHSP1 CARNS1 CASP4 CASP6 CASQ1 CASS4 CAVIN4 CBX5 CC2D2B CCDC106 CCDC181 CCDC22 CCDC50 CCN2 CCND3 CCNL2 CCR7 CCT2 CCT8 CD200 CD27 CD38 CD55 CD79B CD82 CD84 CDC42BPA CDC42SE2 CDCA7L CEMIP2 CENPW CEP68 CEP85L CERCAM CERS3 CFP CHD1 CHMP4B CHMP7 CHN2 CHST3 CIZ1 CLCN4 CLIC1 CLIP1 CLTC CMTM6 CNBP CNNM4 CNOT11 COL18A1 COL4A3 COL4A4 COL8A2 COL9A1 COLGALT1 COTL1 CP CPNE5 CPT1A CR2 CRACR2B CRELD1 CRIP1 CRTC1 CSDE1 CSNK2A2 CTC1 CTSH CWC27 CXCR4 CXCR5 CYB561D2 CYP2C8 CYTIP DBNDD1 DCAF13 DCC DCP1A DDIT4 DDX11 DDX21 DDX24 DEK DENND2B DENR DGKD DHX37 DIP2B DMKN DNAH6 DNAH7 DNAH8 DNAI7 DNASE2 DPEP2 DSCAML1 DTX1 DTX4 DUSP6 DYRK1A ECPAS EDA2R EEF2 EEIG1 EFHB EFR3A EHBP1L1 EHD3 EIF1B EIF3CL EIF4EBP2 EIF4G3 ELAPOR1 ELL3 EPC2 EPHB1 EPRS1 ETAA1 EVL EXOC2 EYA2 FAAP24 FAM167B FAM194C FAT1 FAT2 FBN1 FBXO7 FCER2 FCRL1 FCRL3 FCRL5 FDPS FEM1B FGR FH FLCN FLNA FLNB FLOT1 FLT4 FNBP1 FOXO1 FTCD FXR1 FXYD5 GABARAPL2 GAL3ST1 GALR2 GALT GCC2 GCNT1 GEMIN7 GEN1 GFI1 GGCX GLDC GLUD1 GNB5 GOLGA8H GPAA1 GPC2 GPR152 GPR18 GPRASP2 GPX1 GSAP GTF3A GTF3C2 GTPBP10 GTPBP2 GTPBP4 GUCD1 H1-10 HBP1 HCRTR1 HDGF HECTD4 HIPK2 HLA-DMB HLA-DOB HLA-DRB5 HMCES HMGA1 HNRNPK HPS1 HS2ST1 HSD17B4 HSPA8 HSPA9 HUWE1 IARS1 IFI44L IFITM1 IFNLR1 IGF2BP3 IGF2R IGLL5 IL21R IL24 IL4R INTS12 INTS6L INTS9 IQGAP1 IQSEC1 IRF8 ISG20 ITGAL ITGAM ITGAX ITGB1 ITGB7 ITIH1 ITM2B ITSN1 IVNS1ABP JADE3 JOSD1 KBTBD6 KCNH3 KCNN4 KCTD11 KIAA0040 KIAA1958 KLHL42 KLKB1 KMT2A KMT2D KMT5A KNTC1 KPNA4 L1TD1 L3MBTL3 LAIR2 LAMA5 LAMB1 LAPTM4A LAPTM4B LAX1 LEMD2 LEMD3 LMO4 LPIN1 LRCH1 LRRC20 LRRC36 LRRC37A2 LRRC41 LRRK2 LSG1 LTA4H LTBP4 LYG1 LYPD3 LYPLA2 MAF1 MAGEF1 MAGI1 MAK MAP7D2 MAPK15 MAPK8IP2 MAPRE1 MAPRE2 MARCKS MARCKSL1 MAT2B MBNL1 MCCC2 MCL1 MCM3AP MED13L METTL2B MLLT1 MMP28 MOB2 MORN1 MRPL38 MRPS16 MRTO4 MTFR2 MTMR4 MTMR9 MUC16 MYO15B MYO3B MYO5B MYOF MYOM2 MZB1 MZF1 MZT2B NBPF15 NCF4 NCK2 NCOA7 NCOR2 NDFIP1 NEIL1 NEK6 NFATC2IP NFATC4 NFKBID NIBAN1 NIBAN3 NIN NIPBL NLRC5 NLRP1 NONO NOTCH2 NPIPB5 NPIPB6 NSUN2 NT5DC1 NUCB2 NUDCD3 NUDT16 NUDT2 NUFIP2 NUP205 NUP210 NUP62 OAT OGDH OGT OPRL1 OSBPL7 OXLD1 P3H1 PAFAH1B1 PARP1 PARP9 PAXBP1 PBXIP1 PCDHGA11 PCDHGB2 PDE2A PDE4B PDGFRB PDK4 PELP1 PES1 PEX26 PFN4 PHACTR1 PHKA2 PHTF2 PIEZO1 PIK3C2B PIK3R4 PIKFYVE PIP4K2A PIP5KL1 PJA2 PKD1L1 PLCG2 PLCL2 PLEK PLEKHA2 PLEKHG7 PLOD3 PLPP5 PLXNA2 PLXNC1 PNMA5 POLR1B POLR2A POTEJ POU2AF1 PPID PPM1G PPP2R3A PPP3R1 PREB PREX1 PRKAR1A PRKCB PRKD3 PRMT2 PRMT7 PROM2 PRPF4 PRPF40A PRRC1 PRSS12 PRSS21 PSMB8 PSMD13 PSMD4 PTEN PTPN12 PTPN6 PUM2 PXDN PYCR2 R3HDM1 RAD17 RAD23A RAD51 RALB RALGPS1 RASGEF1B REV1 RFWD3 RGL1 RGL3 RHOA RHOB RHOH RNF114 RNF167 RNF187 RNF213 RNLS ROM1 RPL24 RSBN1 SAMD8 SARAF SATB1 SAV1 SCARA5 SCIMP SCRN1 SECISBP2L SELL SEMA4A SEMA4B SEMA4D SEMA7A SERBP1 SERF2 SERPINA1 SERPINC1 SESN1 SETD1B SETX SGPP1 SGSM2 SGSM3 SH3BP1 SH3BP2 SIDT1 SIRT4 SKIC2 SLC14A2 SLC16A6 SLC24A4 SLC29A4 SLC48A1 SLC4A5 SLC5A11 SLC7A8 SLMAP SMIM14 SNED1 SNX19 SNX29 SNX4 SOAT1 SON SORBS1 SORL1 SP1 SP140L SPCS3 SPEF1 SPEF2 SPIDR SPIRE2 SPMIP8 SPTAN1 SPTB SRCIN1 SRRM2 SRRT ST14 STAG3 STAT3 STEAP3 STMN3 STON1 SUPT5H SUPT7L SURF4 SUSD2 SYK SYNPO TAF1C TAF1L TAF3 TAOK3 TAPT1 TBC1D9 TBC1D9B TBCB TBCK TCF12 TCF19 TCF7 TCL1A TCTN1 TEPSIN TFEB THEMIS2 THOC2 TIMM13 TLE3 TLL2 TLR6 TMBIM6 TMEM123 TMEM127 TMEM138 TMEM184A TMEM43 TMEM86A TMSB10 TMX1 TNFRSF13B TNFSF4 TNPO1 TNS1 TPST2 TRABD TRAM1 TRAPPC2L TRIM8 TRMT10A TRRAP TSHZ1 TSPAN13 TSPAN14 TSPAN3 TSPO2 TTC22 TTF1 TUBA1C TUT7 TXNIP UBE2D2 UBE2I UBR5 UCHL3 UCP2 UNC45A UQCRB UQCRC2 USF2 USF3 USHBP1 USP15 USP32 UTP18 UVSSA VAPB VARS2 VCPIP1 VOPP1 WDR64 WDR74 WNK1 WWC3 YPEL3 ZBTB22 ZBTB38 ZBTB4 ZBTB40 ZBTB7A ZCCHC3 ZCCHC7 ZDHHC14 ZDHHC23 ZDHHC24 ZFC3H1 ZFP3 ZMYND11 ZNF134 ZNF227 ZNF267 ZNF318 ZNF395 ZNF428 ZNF598 ZNF677 ZPR1

Column: Data_Sheet_1.xlsx-Supplementary_table_9-Unnamed_8
Caption: to sorting by The BD FACSAriaTM III sorter after incubation with antibody-conjugated surface antibodies (**Supplementary Table S1**)  Click here for additional data file
Genes (208): ABCA10 ABCA6 ACSF2 ADAM8 AHNAK ANKRD50 ANP32B AOAH AP5B1 APBB2 APLP2 ASPSCR1 ATP1A1 ATP2B4 AVPI1 B3GALNT1 B9D1 BACH2 BAIAP3 BAMBI BIK BRME1 C11orf21 C8orf88 CA3 CABLES1 CALML6 CAPN2 CASQ1 CCN2 CD2 CD300LF CD38 CD55 CDKN1C CERCAM CFP CHRNA5 CNGA4 COL18A1 CPNE5 CTSH CXCR4 CYP2C8 DLEU7 DMKN DNAH7 DNASE2 DNLZ DRICH1 DTL DTX1 EFNA3 EFR3A ELL3 ENPP1 EPOP EVL FAM194C FBXL2 FCER2 FILIP1 FLNA FLOT1 FOXO1 FTCDNL1 FXYD1 FZD7 GAL3ST1 GALR2 GAS2 GCNT1 GEM GJD3 GPR171 GPR34 GPRASP2 GPX3 GRIN2C H3C13 H4C11 H4C3 H4C5 HNRNPK HYAL2 ID2 IFNG IGF2BP3 IGLL5 IL21R IL4R IQSEC1 ITGB1 ITK IVNS1ABP KBTBD6 KCNIP4 KCNN4 KIAA0040 KLRG1 LEPR LILRA5 LMO4 LNP1 LRRC18 LRRC20 LRRC46 LYG1 LYSMD1 MAP7D2 MAPRE2 MCCC2 METTL2B MKRN2OS MMP28 MMRN1 MS4A6A MYOM2 NFATC4 NLRC5 NLRP9 NOTCH2 OGT OPN1SW OR52N4 OSBPL1A PCDHGA5 PDE4B PDE6G PDGFD PDGFRB PHACTR1 PIEZO1 PIK3C2B PIWIL2 PKD1L1 PLBD1 PLEKHA2 PLIN1 PLPP5 PLXNA2 PNMA8A POTEJ PPP2R3A PPP3R1 PRSS12 PRSS21 PSMA8 PXDN REV1 RGL1 RGL3 RGS13 RIMBP3 RIMBP3C RNASE4 RNF112 RNLS ROM1 SAMD3 SCIMP SCRN1 SENP8 SERPINA1 SH2D1A SH3BP2 SIRT4 SLAMF8 SLC10A4 SLC35G5 SLFNL1 SOCS6 SORBS1 SPATS2L STEAP3 STON1 STPG4 SUPT5H SYDE2 TAC4 TBC1D9B TCF19 TCL1A TIMM13 TLE3 TLL2 TMEM123 TMEM178A TMEM200A TMSB10 TMX1 TNFAIP2 TNFRSF13B TNFSF4 TRMT10A TSHZ1 TSPAN13 TUBA1C TUT7 UCHL3 WNT7B ZBTB38 ZC2HC1C ZCCHC7 ZMYND15 ZNF835 ZNF878 ZPR1
